Paper: PMC2810324 (part 3 of 3)
Source: Rummagene, which extracts columns of genes from supplementary tables. Genes are given as human symbols even where the study used another organism, and not in the table's order.

Column: pone.0008856.s002.xls-no_gender-Gene_Symbol
Caption: (relaxed conditions). Six different lists were compared for both conditions (details are provided in **Tables S2**)  (2.14 MB XLS)  Click here for additional data file
Genes (974): C1QTNF1, KIAA1614, SNU13, USP15, NANS, NR4A1, APP, TLE5, TSC22D2, PPP1R7, SOX30, PRRC2A, RIC8A, TSPAN3, BTF3, SPDEF, TMPRSS11D, DDX52, EGR4, CALU, SEPTIN9, M6PR, NDUFS6, MAP4, CA1, PACSIN2, MAST2, CELF1, RNF185, ST3GAL1, TSR1, ITGB3, FBXL6, PLAAT4, RXRG, BOK, RRM2, AVL9, DCTN2, CNN2, ANKRD46, TNFRSF25, DKK3, SPHK2, SLCO2B1, HIGD1A, ALDH3B1, DHRS2, NRXN3, GRIN2A, LRP1B, ATF5, AVPR1A, CIT, PAFAH1B2, STK10, ACSL1, FEZ1, RAB5A, LDB3, DSCC1, NDUFB5, GNG13, POLE2, NPHP1, SKP1, CAPN5, PDLIM3, DMXL2, RTL8A, GK, GULP1, ENC1, RPS13, SCHIP1, OLFML2B, TUBG2, NEBL, HSPH1, SMC4, ACTL8, GDI1, CNMD, GLRX3, KSR1, PDE4C, LRRC40, AGAP1, TMEM92, SERTAD2, C19orf53, EIF3K, SMOX, INA, USP47, NUCLEOLIN, KRT85, KIR3DL2, EIF4E2, STARD7, TNS4, COX6C, TRMT112, CCDC177, CIZ1, CACNA1G, LCK, OPTN, F11, CNR2, UBXN6, NDUFA1, GALNT10, FOXC2, NPHS1, CCL4, RUFY3, RREB1, FAXDC2, UTP25, SERF2, RETN, SLC27A5, CSF3, SLC6A2, OGA, APOL5, GRB2, CSRP2, PNISR, PPP1R13L, HOXA10, RASL12, PAICS, STARD5, TCEAL4, PFN2, STXBP1, KCNAB3, NDFIP1, TAX1BP1, SOBP, FABP4, RANGAP1, ENO1, PEG3, PSEN2, TNFRSF13B, BCAP31, HNRNPD, ACTR3, FGL1, IL6ST, TRPV6, DAG1, CCT3, PPAN, SF3B3, LRIG2, HOXD9, NFIB, STAT5B, HLA-F, RHOT1, RGSL1, MCFD2, RNF186, KLHL27, GREB1, AFF1, MLLT11, IDE, GP2, ERO1B, CLSTN1, SLC22A17, OR2H1, DHX16, ARMCX6, CPT2, UNC13A, DUX1, PPP1R1A, SNPH, EHD4, STMN4, WDR76, PIK3C2G, CLCF1, STRAP, ELF2, PCDHGC3, PITPNB, ABR, SEMA3F, ZMIZ1, ALDH1L1, CERS6, B2M, PIN4, MLXIPL, NSG1, AP4S1, TMA7, SLC43A1, IGL, RNF44, ECM1, ABCC5, POMZP3, DEDD, KCNJ15, EIF2S1, CMPK1, ATP5IF1, CDK13, NFATC2IP, RPS16, CASZ1, RPS5, MFN2, ELOVL5, TGIF2, CAP2, MTMR6, BEX1, IGF2BP2, ACOT13, KRT83, UQCRQ, CHRNE, GYPB, SH3GL2, THY1, DDC, L1CAM, PMM2, ATG10, CCL16, KIF3C, ESR2, ARL6IP5, UBQLN4, KARS1, ZDHHC13, HBA2, KCTD20, SYDE1, EIF1B, GATA3, RHAG, FGFR1, ANGPT1, ASAP3, SPECC1L, BRD2, OR1F1, MARK3, SARDH, PRNP, MYO5C, PITPNA, SENP3, ZBED2, OR10H1, MAK, CAP1, LRPAP1, GUCA2B, MTMR11, SIRPA, COXFA4L2, ADCY6, NDUFS5, GNAS, SLC25A6, GLP1R, CCDC71, BCL2L1, MLF2, GPLD1, CDC42, TBC1D9, ZBTB18, USP4, GPNMB, CD248, ACSL3, ATR, UBFD1, SNRK, TMPRSS15, ENOPH1, COPS5, SRSF9, DDX28, SIRT3, DNAJC6, TMSB10, TMEM87A, MYO7A, CEP170B, TRIO, FH, SLC25A14, GNS, EIF3D, POLG2, RAB6A, NDN, PEA15, ARHGEF12, ATP6V1D, SEMA4F, SAR1A, TP53AIP1, H4C3, RPL13A, GLS, ELOVL2, GP1BA, SKIL, LDHA, STRN3, IL3RA, ZNF81, RPS6, HEMK2, DRC4, ARHGAP26, MDH2, NPY5R, GNL3L, NDUFA5, AHSA1, AP2M1, SNAP25, TMEM47, FYB1, CCNI, SRBD1, H2AZ2, MRPL34, CYCS, IFNA21, FAM153A, SNRPD2, IGFBP5, TNKS2, DNAJA1, OTOR, DSTN, RASGRF1, ATF2, OSGIN1, COL3A1, IRF4, RUNX2, NRP2, VPS53, NDUFB3, ERN2, MCAM, CD53, PPIB, STC1, GLIPR1, GYG1, PPP1R8, ZNF532, NEFL, UBC, KCTD2, RNF5, HECA, BCLAF1, QDPR, RHOQ, YWHAB, NEMF, PFDN2, WIZ, CAPZA2, TAF10, SEPTIN7, HAPLN1, ATP6V0A1, HERC2, ACTB, GATM, ADORA1, PNPLA2, YIPF6, SRSF5, LEPROTL1, TNN, HACD1, CFAP410, AQP8, ZNF343, HOMER3, NSG2, S100A14, ICA1, SSTR2, KCNJ6, TBCB, PKD2L2, MED12, GABBR2, ARFGAP3, TAF5L, FUT2, HIF3A, DAZAP2, TERF2IP, TSPYL4, SEPTIN6, SDCBP, MAGED2, MCF2L, RGL1, MYOM1, KIAA0513, RPP14, TSHZ2, TAS2R1, SERPINA5, RAB5IF, CARS1, PSG4, VSNL1, FHL1, SV2B, BCAS1, DDIT4, NPHP4, PI4KB, ZKSCAN4, PNLIPRP1, KCNAB1, POU1F1, SLIT1, OR7C2, HSPA1B, STAT1, LDHC, SCRN1, LRPPRC, CD48, KBTBD11, UQCR10, SNRPD1, BTBD7, KIR2DL2, GPRASP1, BCL11A, RNF11, EDF1, CDK10, PON2, PTAFR, ZNF562, VOPP1, GNAI3, COL1A1, ITM2B, GSTK1, FPGS, UBAC1, ATP6V0A2, COX5A, CLCN6, SLC28A2, CAMKK2, NOCT, ADAM30, LMAN1, PPIL2, NEURL1, DPEP1, FKBP1B, NEFM, COX6B1, THOC7, UQCRC2, DPYSL4, P4HTM, CA6, CLSPN, CYP19A1, PQBP1, HDDC2, EPS15, NXF1, MYOG, ADCY9, CACNG5, FAS, MMP11, ARNT, DDO, DAPK2, PPP1CB, NPTN, NARS1, CD38, SNTB2, UCHL1, IL36A, SCG2, NFYA, DPH5, DLG4, AIPL1, FABP7, BMP7, AKAP17A, KIR3DS1, R3HDM4, AHR, MTCL2, KIF26B, BTBD1, ADCYAP1R1, CTAG1B, DYNC1I1, ABCB8, LALBA, PLPPR4, CTF1, ETF1, RLN1, SYNGR3, TAGLN2, TIA1, CNTNAP2, TTC3, SIAH1, ALDOA, ART4, SNX4, ZFAND3, INPP5A, SH2B2, MXRA7, SERPINE2, RRAGA, YWHAQ, TUBA4A, H2BC13, LSM1, MTF1, SOX4, PTPRS, SNAP91, PRICKLE4, KPNA2, OLAH, SV2A, ZBTB22, POLR2G, NDUFS3, KRT2, DNAJC8, TUBA1B, ATP5ME, KCNA1, ADAM19, SH3BGRL, ATG4A, CDKL5, ITIH1, CDC16, POMT1, TRIM26, CBR1, SLC7A11, MICU1, SCIN, CHGA, LGI2, ZFYVE9, ALDH3B2, RIMS1, CARM1, FOLH1, TMEM14A, VENTX, PSMC2, SLC6A7, PAF1, IVD, MATN3, DOP1B, CAPRIN1, PCSK6, APOL2, HYPK, YME1L1, DIAPH2, TBXT, ERO1A, SNX2, PECAM1, IGHMBP2, SRI, ACACB, PPM1F, LDAH, PHLDA1, PNRC2, PAPPA2, RARA, EIF3E, HPRT1, RBMS2, ATXN1, TBX10, TRAM2, ERH, PTP4A1, PEX19, QPCTL, ZFR, SLC30A9, KCNA4, TUBA1C, COA1, CTNNA1, NEDD8, KRT4, RBM5, SRP9, MRPL9, VAPA, PITRM1, WNT3, CEACAM7, CMA1, TFPI, HTATSF1, NGLY1, WDR7, IKZF1, SLC1A6, NPM1, EWSR1, SEH1L, SNW1, SPCS2, DCTN1, AKAP5, HDAC6, RABAC1, LANCL1, CEP250, PSMD6, EXOC1, EMC3, DNAH2, RPS6KB1, TIAL1, DDX24, SNX10, ITCH, PRLR, GAB1, SERPINH1, MAP1LC3C, FBN2, POGLUT1, TMED2, HTR2C, CACYBP, HTRA1, MYCBP, SERPINI1, EXOSC7, KDELR3, TTLL5, DST, MOB4, RPL35A, PUF60, TMT1A, F11R, SCAPER, LRRN2, DTNB, CEBPE, PNPLA6, TRAP1, RNF114, CDH4, PCDHGA9, ARL2, CEACAM5, KLK5, CHKA, JAK3, IFNA14, SHISAL1, NF1, AMPD1, PSIP1, CLEC1B, ALDH2, DSC2, PLCB4, PSMA6, PSMC5, LAMC3, ADAM22, LEF1, MUC1, CSGALNACT2, TRAPPC4, BUB1, DBP, EPHA5, SUGP2, ARPC5L, IFI16, DLG1, ARF6, PLCE1, NFASC, MUC13, SF3B2, DNAJB1, ATP2A2, IRS2, SPIB, MZT2B, DYNC2LI1, TCF7, CIB2, SAMD4A, DDX42, SLC25A23, TASL, NAP1L1, MEA1, VAV2, SPCS1, PKNOX2, PLAAT3, PSMG2, REEP5, TLK1, ATP5F1C, FDFT1, OIP5, ZNF518A, MAP4K2, PUS7L, CA7, LARP7, MACO1, ATP9A, POGZ, AP5M1, SRP14, SORL1, ROR1, FKBP4, GGTLC1, CNTNAP1, PATZ1, MIF, HGD, DDX31, CTSE, ASAH1, GALR1, MBD1, EID1, SMS, PGRMC1, TUBA1A, PRDM5, ST6GALNAC2, CCNE2, TMPRSS4, RCN2, MAX, NIPSNAP1, IFNA17, VPS26A, EEF1E1, FSCN3, UBB, ADAR, MATN1, ICAM4, AK5, KLKB1, SOS1, ABLIM1, CYTH1, EPB41L5, BEX4, MTCH1, MZT2A, BCR, G6PC2, CACNG1, CCR1, IRF1, ZNF460, GTF3A, ATP2A3, PRR15L, GPR137, E2F4, COMT, GABRB3, EIF2B4, DNM3, ILF3, UBE2K, RPL39, TIMM17A, HUS1, AQP6, CRY2, GPC1, DNA2, PCDHGA10, RTEL1, GPSM3, STAT2, USP33, PTPRZ1, EDA, CEP97, ENTPD4, ARHGAP1, GLTP, ZDHHC14, SDK2, NDUFA3, AKAP11, ICAM1, ATP2B2, GUCY1A1, PGPEP1, KDM2A, KIR2DL1, LIF, MMP13, MLLT10, SYT1, TMEM184B, KIDINS220, SYNJ2, MYO6, TCEAL2, ANK2, CCL7, AKIRIN1, TRIP13, KCNIP1, COTL1, LHB, NDUFV1, CLNS1A, ATP5F1E, MOAP1, ZNF408, TSPAN7, HLA-E, YEATS2, AP3D1, APBB2, OBSL1, PSME3, PSMB6, SPDL1, WDR47, AMD1, RIOK3, IRF3, TRAK2, KRT20, SLC6A5, CALCR, RITA1, RANBP9, ITGA5, CPE, CCDC92, MAP2K5, GNG7, INF2, MGST3, CSPG5, SCG5, SLC12A5, DHFR, ISCU, LYPD3, RNASEL, THSD4, EVX1, CACNB4, ABCC8, SDC2, ATP8A1, SQSTM1, XYLB, DOK1, HMX1, NLRP2, MYCBP2, IRF8, TFRC, EFCAB14, GLI1, R3HDM1, NUAK1, ADD1, CHN1, NUP50, CETN2, TRADD, CTTN, SLC9A6, PPP3CB, SLC66A1, CALCOCO1, PTGS1, CSTPP1, NCBP1, CTSL, GRHPR, CUTA, TESK2, PFKM, ESR1, PARP1, APLP1, ENTPD6, VAV3, SFTPB, PRLH, CRCP, TPGS2, ARPP19, NUP188, FLNB, DHX9, SFPQ, FKBP10, CEP135, GORASP2, UBA52, CHD1L, STMN2, COX8A, CD81, SPIN2A, CALM2, PDE2A, CAMSAP2, CUX2, TFG, DIRAS2, MAB21L4, CEACAM1, SKIC8, FCN2, KCNK3

Column: pone.0008856.s002.xls-fN_fPD_vs_mN_mPD_unequal-Gene_Symbol
Caption: (relaxed conditions). Six different lists were compared for both conditions (details are provided in **Tables S2**)  (2.14 MB XLS)  Click here for additional data file
Genes (9): MACROH2A1, SAP18, PRKACB, NOLC1, ELOB, LRCH4, RPS17, TIMM44, RBFOX2

Column: pone.0008856.s002.xls-fN_fPD_vs_mN_mPD_equal-Gene_Symbol
Caption: (relaxed conditions). Six different lists were compared for both conditions (details are provided in **Tables S2**)  (2.14 MB XLS)  Click here for additional data file
Genes (55): OLFM1, UQCRH, NIBAN1, PLSCR2, WNT10B, CLTC, DBT, SLC35A1, PTPRF, APOC1, HOXC13, ADD2, WASF3, SLC6A1, ARVCF, DRD2, ERBB4, ATP5MC3, IQSEC1, RTL8C, SARAF, PEBP1, RHBG, CENPI, ALCAM, SRSF1, EHMT2, LAMA2, FXYD2, LYST, EIF1, XPO1, SMARCA2, NOS1, ATP6V1E1, RPL38, CHRNA4, MOBP, PAFAH1B1, CCL13, RPS21, COX7C, ZNF606, RPL37A, GGA1, MRM2, EPB41L1, CHST5, CD84, KYNU, ST3GAL5, CCNT2, DEXI, NDUFB2, LILRA2

Column: pone.0008856.s002.xls-fN_fPD_vs_mN_mPD-Gene_Symbol
Caption: (relaxed conditions). Six different lists were compared for both conditions (details are provided in **Tables S2**)  (2.14 MB XLS)  Click here for additional data file
Genes (64): HOXC13, ATP5MC3, SMARCA2, WASF3, RPS17, LRCH4, PLSCR2, MRM2, SARAF, MACROH2A1, NDUFB2, EIF1, RPL37A, DEXI, CHRNA4, GGA1, SRSF1, ARVCF, CLTC, ST3GAL5, ALCAM, PEBP1, SLC6A1, ADD2, DBT, LILRA2, PAFAH1B1, COX7C, ATP6V1E1, RPS21, LAMA2, UQCRH, XPO1, CCL13, WNT10B, ZNF606, RHBG, NOS1, RTL8C, ELOB, OLFM1, FXYD2, TIMM44, LYST, CCNT2, MOBP, NIBAN1, CD84, APOC1, CENPI, RBFOX2, NOLC1, CHST5, PTPRF, SAP18, IQSEC1, DRD2, RPL38, ERBB4, PRKACB, SLC35A1, KYNU, EHMT2, EPB41L1

Column: pone.0008856.s002.xls-fN_mN_vs_mPD-Gene_Symbol
Caption: (relaxed conditions). Six different lists were compared for both conditions (details are provided in **Tables S2**)  (2.14 MB XLS)  Click here for additional data file
Genes (8): ADGRD2, DDX11, XPO1, EPB41L1, TNPO2, ATF6B, EIF1, DDX17

Column: pone.0008856.s002.xls-fN_mN_vs_fPD-Gene_Symbol
Caption: (relaxed conditions). Six different lists were compared for both conditions (details are provided in **Tables S2**)  (2.14 MB XLS)  Click here for additional data file
Genes (44): INPP5B, DNAJC7, NDUFC1, FOXO3, MINK1, NCBP2, SIRT5, FBXO42, KCNN3, CX3CL1, GNA11, ZER1, SCCPDH, ADGRL1, EIF2B2, ANK1, PTPRN2, NBPF10, RND2, HNRNPC, BRD4, TEX2, STX8, PUM1, EPB41L1, APBA2, GGPS1, COL7A1, MLH3, RYR3, EIF1, MAPT, XPO1, ST13, CRAT, ABCC10, MAPK6, GSTT1, KLHL22, AKAP8L, TNS1, SRRT, FAM171A1, NRXN2

Column: pone.0008856.s005.xls-PCD_fPD-05-Gene_Symbol; pone.0008856.s005.xls-PCD_mPD-05-Gene_Symbol; pone.0008856.s005.xls-PCD_fPD-01-Gene_Symbol; pone.0008856.s005.xls-PCD_mPD-01-Gene_Symbol; pone.0008856.s005.xls-PCD-Gene_Symbol
Caption: Assessment of the lists according to those pathways that directly correlate with PD pathogenesis (**Table S5**)  (0.54 MB XLS)  Click here for additional data file
Genes (262): TNFRSF1A, ATP13A2, ATP5MG, MRPL15, PPP2R5B, NDUFA6, HSPA1B, NDUFA2, BCL11A, MRPS12, CEP97, MAPK12, LRRK1, GSTK1, NDUFA1, MRPL40, ATF7IP, ATP2C2, TNFSF11, MAPK6, UQCRB, PPP1R16B, COX4I1, PPP4C, SFXN3, PPME1, PPP5C, PRKAR1A, CARD10, TOMM70, MRPS35, CASP1, PRKAG2, HSP90AA1, TOMM34, LRRC47, TNFRSF10B, NDUFB3, ATP2A2, PPP1R2, ATP1B1, PPP1CB, PPP3CA, NDUFB8, NDUFA3, LARS1, OAT, FOXJ3, NDUFS7, COX7C, ATP2B4, GK, ATP5PF, MRPL34, PDCD2, CASP9, PDCD1, COX10, ATP1A2, MRPL20, PPP3R1, FASLG, PPP1R11, MRPL3, TIMM8A, MAPK1, LRRFIP2, TNFSF10, FOXO3, ATP5IF1, HSPD1, HSPH1, NDUFS5, LRRN2, LRRC49, ATP5MF, PRKCA, NDUFS3, ATAD3A, ATP2C1, FOXA2, PPM1A, TRAP1, PRKCZ, TIMM17A, TIMM44, PPP1R7, PPP1R13L, TRAF6, ATF4, ATP9A, TIMM8B, FAIM2, NDUFC1, PRKCI, UQCRH, TRAF1, HSPA12A, HSPA9, PPM1F, PRKACB, HSPB3, GPD1L, MAPK8IP3, MAPK11, TNFRSF13B, ABL1, NDUFA5, COX8A, CD40, MRPL57, COXFA4L2, PPP2CB, PPP3CB, BCL9, BCL10, ABCA7, PRKCG, LRRC37A2, PRKCQ, ABCC10, SOD1, MAPK8IP1, NDUFAB1, LRRC8D, ABCB4, ATF7IP2, PPP1R15A, TMBIM6, BCLAF1, PPP2CA, PPP6C, PPP2R5C, PPP2R2B, PPP1R12A, PPP1R14D, ATP2B2, COX11, GSTT1, ATAD2B, ATP5ME, ABCA2, ATP5F1E, BCL7C, MRPL9, COX6A1, PRKAR2A, UQCRQ, C1QTNF3, ATP1A1, PRKG2, PPP1R1A, MRPL52, NDUFV1, COX5B, MAPK9, OAZ1, ATP5MC3, FOXL2, GSTA1, NDUFC2, COX7A2L, GSTO1, CARMIL1, TOMM20, HSP90AB1, TNIP2, PPP2R5E, CFLAR, GLS, SUMO3, LMNA, ATP5PO, GPD2, TNFAIP8, PPP1R3A, ABCC5, CASP6, MRPL28, HSPA4, TNFAIP3, PPM1B, COX6C, ATP5F1C, ATP5PB, NDUFS2, LRRC42, TRADD, FOXC2, NFRKB, LRRC40, MTCH1, ATP2B1, PPP2R5D, UQCRC2, BCL2, IMMT, TNFSF15, MRPL49, ABCA6, MRPS14, ATP8B1, TNFAIP6, NDUFA8, FAF1, COX6B1, TIMM13, ATP5F1A, LARS2, LRRC14, HSPE1, FASTK, TNFRSF21, PPEF2, HSP90B1, COX5A, ABCF3, COX7B, ATF2, HSPA8, GSTA4, MAPK8, SDHC, ATF3, NDUFB1, NDUFS6, ABCA3, FOXP3, GSTZ1, LRPPRC, PPP1R8, SPHK2, ODC1, NDUFB6, LRRC61, FAS, PRR15L, C1QTNF1, COX17, NDUFB5, TOMM40, FH, CARD14, CARD9, GK3, ATP2A3, LRRFIP1, ATF5, FOXD2, PRKACG, MAPK14, ABCB8, ABCC8, ATP5PD, PDCD6, BCL2L1, NDUFB2, CASP8, COXFA4, CASP2, NDUFB11, LRRTM4

Column: pone.0008856.s005.xls-PCD_both-Gene_Symbol
Caption: Assessment of the lists according to those pathways that directly correlate with PD pathogenesis (**Table S5**)  (0.54 MB XLS)  Click here for additional data file
Genes (36): PRKCA, ATF4, GK, TIMM44, TMBIM6, NDUFS3, ODC1, NFRKB, NDUFB3, ATP5PF, ATP5MC3, SDHC, LRPPRC, ATP5MG, ATP5PD, UQCRH, NDUFA6, COX7A2L, MRPL15, CARD14, NDUFB2, COX7C, PDCD2, ATP5IF1, MAPK11, HSPE1, SUMO3, PRKACB, NDUFS6, TNFRSF10B, NDUFB8, FAIM2, GLS, ATP2A3, COX8A, CD40

Column: pone.0008856.s005.xls-protein_fPD-05-Gene_Symbol; pone.0008856.s005.xls-protein_mPD-05-Gene_Symbol; pone.0008856.s005.xls-protein-Gene_Symbol
Caption: Assessment of the lists according to those pathways that directly correlate with PD pathogenesis (**Table S5**)  (0.54 MB XLS)  Click here for additional data file
Genes (131): DNAJA1, AP3B1, AP1M2, PSMD2, HSP90B1, AP3S1, ATP6V0E2, UBE3B, USP1, HSPA1B, DNAJB1, UBE3C, PSMC5, AP4S1, UBFD1, UBD, USP32, ATP6V1C1, UBE2I, ADAM29, AP3M2, ATP6V1D, PSMD4, ATP6V0C, UBE2B, USP15, UBR4, HIP1, ATP6AP2, SERPINB13, AP2A2, UBA3, ATP6V0A2, PSMB4, HSPA9, PSMB6, PSMD1, USP25, SNCA, PSME3, ATP6V0A1, ATP6V1A, PSMA6, PSMB1, ADAM22, PSMB7, DNAJC8, DNAJC6, UBE2Q1, USP7, DNAJC7, USP33, SCRN1, ATP6V0E1, USP13, DNAJA4, UBE2J1, UBE4A, HSP90AA1, GULP1, PSEN2, ADAMTS2, UBL5, UBE2V2, ADAM17, PSMB2, USP2, TRMT112, PSMA4, ADAM12, ADAMTS7, HSP90AB1, PSME4, HSPE1, UBC, DNAJB9, UBA1, HSPA8, AP2S1, UBB, ATP6V1F, UBE3A, CPE, DNAJC3, PSMC2, AP2B1, ADAM11, USP4, HSPH1, PSMD13, USP48, PSMD9, DNPEP, USP6, USP11, USP14, USP22, ATP6V1E1, UBE2D1, HSPB3, ADAM30, ATP6AP1, PSMD6, USP10, AP2M1, HSF2BP, ADAMDEC1, UBAP2L, UBE2E3, HSF1, USP9X, HSPA12A, AP3B2, HSF2, UBE2E1, PSMB5, UBE2N, HSPD1, PSMA7, UBE2K, USP47, HSPA4, ADAMTSL4, ADAM19, USP34, UBE4B, UBE2W, ADAMTS20, SAE1, AP3D1, CPM

Column: pone.0008856.s005.xls-protein_both-Gene_Symbol
Caption: Assessment of the lists according to those pathways that directly correlate with PD pathogenesis (**Table S5**)  (0.54 MB XLS)  Click here for additional data file
Genes (18): PSMB4, AP2A2, HSPE1, ATP6V0E1, SNCA, PSMD4, UBE2E1, ATP6V1E1, ADAM12, DNAJB1, AP2B1, PSME3, AP3B2, TRMT112, SCRN1, USP15, UBAP2L, USP10

Column: pone.0008856.s005.xls-GF_et_al_fPD-05-Gene_Symbol; pone.0008856.s005.xls-GF_et_al_mPD-05-Gene_Symbol; pone.0008856.s005.xls-GF_et_al-Gene_Symbol
Caption: Assessment of the lists according to those pathways that directly correlate with PD pathogenesis (**Table S5**)  (0.54 MB XLS)  Click here for additional data file
Genes (192): GRM4, SLC7A7, TGFBR2, PIK3R2, KCNIP1, SLC7A5, SLC1A3, KCNAB2, PIK3C2G, SLC35A1, SLCO2A1, GABRB3, SLC24A2, SCN10A, KCNJ6, SLC18A2, SCN3B, KCNN3, SLC6A4, CHRNA1, SLC6A1, SLC6A6, SLC25A14, CCN2, CLCA2, CACNB4, SLC25A44, CHRM5, SLC2A4, SSTR3, KCTD2, GRIN1, NFKBIB, KCNJ5, SLC25A16, KCNAB1, SLC15A1, CACNG5, CACNA1C, CACNG1, SLC11A2, SLC35E3, SSTR4, FGF5, SLC35D1, SLC24A1, GABRB1, KCNJ9, GABRG2, TGFB2, SLC26A3, KCNA1, SLC9A5, FGFR3, KCNC1, CHRM2, SCN11A, SLC12A4, SLC2A6, KCNJ14, SLC7A11, FGF13, PIK3R1, SLC12A7, CLCN7, HTR4, SLCO4A1, SLC7A6, HTR2C, SLC17A3, NFIB, GRIN2A, SLC34A1, KCTD17, NFE2L1, SLC35H1, FGFR1, HTR1F, SLC43A3, SLC6A11, GRK6, CACNB3, SLC25A1, CACNA1H, SLC29A3, KCNG1, PI4KB, SLC7A8, SLC39A6, SLC8B1, SLC45A2, SLC35E1, CLCN6, NHERF1, CHRNB2, GFRA2, SLCO2B1, SLC2A5, KCNJ1, SLC30A5, PI4KA, KCNA4, NFKB2, SLC25A5, SLC6A5, TGFBR3, DRD2, SLC6A3, FGF23, CHRNA6, GRM8, SLC16A3, BEX3, NFRKB, PIK3C3, SLC19A1, HTR6, CHRNE, FGFR2, SLC16A8, SLC1A6, SLCO1A2, GDF5, KCTD20, SLC24A3, KCNQ2, SLC26A4, TGFA, SLC25A24, NFATC3, CACNB2, SLC6A2, GRIA3, SLC28A1, GDF10, GRM7, SLC8A2, SLC6A7, GRIN2B, SLC1A4, SLC26A1, SLC23A2, CACNA1G, SLC41A3, HTR2A, TGIF2, SLC16A10, KCNJ15, TGFBR1, GDF2, SLC9A6, SCN7A, SLC28A2, FGF12, TONSL, GDF3, NGFR, KCNA10, KCNJ2, NFATC2IP, KCNK3, SLC25A12, FGF20, SLC22A17, SLC6A20, TGFBI, SLC2A3, GRM5, SLC43A1, SCN4A, SLC27A5, GAD1, SLC25A23, DRD1, PIK3IP1, SLC3A1, SLC7A1, KCNMA1, CHRNA4, KCMF1, SLC30A9, KCNMB2, KCNAB3, SLC25A6, KCNJ13, NFATC1, SLC2A1, SSTR2, CACNA1E, SLC12A5, GRIN2C, KCNJ3

Column: pone.0008856.s005.xls-GF_et_al_both-Gene_Symbol
Caption: Assessment of the lists according to those pathways that directly correlate with PD pathogenesis (**Table S5**)  (0.54 MB XLS)  Click here for additional data file
Genes (31): GRIN2B, HTR2C, GFRA2, NFKBIB, KCNAB3, DRD2, GRIN1, GRM7, PIK3R2, NFATC2IP, SLC8B1, SLC35A1, SLC9A5, CACNG5, SLC27A5, NFATC1, CACNB3, SLC35E1, SLC7A11, FGFR1, KCNAB1, SLC6A7, NFRKB, NFE2L1, BEX3, SLC1A4, CHRNA4, TGFB2, SLC6A1, CACNA1C, FGF23
